Source: Rummagene, which extracts columns of genes from supplementary tables. Genes are given as human symbols even where the study used another organism, and not in the table's order.

Genes (25): CLU, CRLF3, DCD, DEFA1, EGF, EGFL7, FGF1, FGF2, HCFC1, HDGF, HRNR, INHBE, PF4, S100A1, S100A10, S100A11, S100A13, S100A14, S100A6, S100A7, S100A8, S100A9, S100G, SFRP1, UMOD
Column: ijms-24-02827.nxml--Protein_Name
Caption: in human kidneys (Table A10, Table A11, Table A12, Table A13, Table A14 and **Table A15**)  The combined list of matrisome-associated proteins belonging to the category of secreted factors and identified in mouse and human kidneys. The mouse matrisome proteins were obtained from our data and extracted from references [20,28,30]. Human matrisome proteins were obtained from the studies [31,32]. Highlighted “X” refers to identified protein in the corresponding studyMouseCLUCRLF3DCDDEFA1EGFEGFL7FGF1FGF2HCFC1HDGFHRNRII19INHBEPF4S100A1S100A6S100A7S100A8S100A9S100A10S100A11S100A13S100A14S100GSFRP1UMOD

Paper: PMC9917693
